Paper: PMC12080114
Gene lists read by software from the paper's tables and supplementary files (Rummagene). Names were converted to human gene symbols, whatever the organism studied; row order is not kept.

Column: 13578_2025_1399_MOESM1_ESM.docx-2-Genes
Genes (7): BCL2 CAV2 GAPDH JUN LIPE MGLL PNPLA2
